Paper: PMC11608322
Gene lists read by software from the paper's tables and supplementary files (Rummagene). Names were converted to human gene symbols, whatever the organism studied; row order is not kept.

Column: 41467_2024_54911_MOESM4_ESM.xlsx-Supplementary_Data_2-Gene
Genes (122): ABL1, ACP6, AGAP1, AKT3, ARID1B, ARNT, ATG5, ATP1A3, ATP2B1, AURKC, BCOR, BEAN1, BIK, BRAF, CAB39, CAB39L, CACNA1B, CACNA2D2, CCDC28B, CD3G, CFAP44, CHCHD2, CHD9, COPG1, CREBBP, DCAF6, DENND2B, DEPDC5, DMXL2, DNAH7, DNAJB12, DNMT3A, DYRK1A, EGFR, EXOC3, FBXO17, FGFR1, FKBP10, FLNA, GJB2, GLI2, GNRH2, GPRIN1, IDH1, IGF2R, INTS8, IQSEC3, ITPR1, ITPR3, KCNQ2, KDM2B, KMT2D, KRAS, KTN1, LRP1B, MAP2K3, MAU2, MECOM, MED1, MED23, MKNK2, MLLT6, MMAA, MSH6, MTOR, MYB, MYBL1, MYH9, MYO3B, MYO9A, NAA16, NAA25, NEMF, NEURL1, NF1, NFKB2, NIN, NIT1, NPRL2, NPRL3, NRAS, NRXN1, NTRK2, NUDT14, PCDH15, PDE4DIP, PDSS1, PICALM, PIK3CA, PIK3CB, PLCE1, PLCG1, PROC, PTEN, PTPN11, PTPRS, RAF1, RASGEF1A, RASGRF2, RASSF6, RB1, RET, RGL2, RHEB, RIN2, SAXO5, SETD1A, SLC35A2, SMYD4, SOS1, SPTBN4, STK33, STMN1, TECRL, TIAM1, TP53, TSC1, TSC2, UNC5C, WASF1, ZFP91, ZNF737

Column: 41467_2024_54911_MOESM7_ESM.xlsx-Supplementary_Data_5a-gene_name; 41467_2024_54911_MOESM7_ESM.xlsx-Supplementary_Data_5b-Gene
Genes (29): ABL1, ACP6, AKT3, ATG5, BRAF, COPG1, DNAJB12, DYRK1A, EGFR, FGFR1, GJB2, GLI2, KRAS, KTN1, MSH6, MTOR, NAA25, NEURL1, NF1, NRAS, PIK3CA, PROC, PTEN, PTPN11, RET, RHEB, SLC35A2, TECRL, TP53

Column: 41467_2024_54911_MOESM8_ESM.xlsx-Supplementary_Data_6-gene_name
Genes (108): ABL1, ACP6, AGAP1, AKT3, ARID1B, ATG5, ATP1A3, ATP2B1, AURKC, BCOR, BEAN1, BIK, BRAF, CAB39L, CACNA1B, CACNA2D2, CD3G, CFAP44, CHCHD2, CHD9, COPG1, CREBBP, DCAF6, DENND2B, DEPDC5, DMXL2, DNAH7, DNAJB12, DNMT3A, DYRK1A, EGFR, EXOC3, FGFR1, FLNA, GJB2, GLI2, GNRH2, GPRIN1, IDH1, IGF2R, INTS8, IQSEC3, ITPR3, KCNQ2, KDM2B, KMT2D, KRAS, KTN1, LRP1B, MAP2K3, MAU2, MECOM, MED1, MED23, MKNK2, MLLT6, MMAA, MSH6, MTOR, MYH9, MYO3B, MYO9A, NAA16, NAA25, NEMF, NEURL1, NF1, NFKB2, NIN, NIT1, NPRL3, NRAS, NRXN1, NTRK2, NUDT14, PCDH15, PDE4DIP, PDSS1, PICALM, PIK3CA, PLCE1, PLCG1, PROC, PTEN, PTPN11, PTPRS, RASGEF1A, RASGRF2, RASSF6, RET, RGL2, RHEB, RIN2, SETD1A, SLC35A2, SMYD4, SOS1, SPTBN4, STK33, STMN1, TECRL, TIAM1, TP53, TSC1, TSC2, WASF1, ZFP91, ZNF737
